Source: Rummagene, which extracts columns of genes from supplementary tables. Genes are given as human symbols even where the study used another organism, and not in the table's order.

Genes (10): CCL2, CCL3, CCL4, CCL8, CXCL10, IL10, IL15, IL17A, IL2, IL6
Column: pone.0316648.s002.docx-1-Target; pone.0316648.s002.docx-4-Target; pone.0316648.s002.docx-9-Target

Paper: PMC11981658
